Paper: PMC10655044
Source: Rummagene, which extracts columns of genes from supplementary tables. Genes are given as human symbols even where the study used another organism, and not in the table's order.

Column: cn3c00442_si_003.xlsx-DEL_DE_DOWN_filtered_adjp_1-Unnamed_0
Caption: cn3c00442_si_003.xlsx
Genes (38): DPP6, INO80E, SEZ6L2, GPM6A, CNTN4, HIRIP3, SLITRK4, PLPPR1, PPP4C, MT-ND2, IGSF10, ASPHD1, CDYL2, CDIPT, TMEM219, LPL, HLA-DMA, CORO1A, AJAP1, CHL1, MAPK3, KIF22, BACE2, NEUROD6, BOLA2B, DOC2A, SLITRK2, MAL2, PRRT2, TLCD3B, CARTPT, ALDOA, TAOK2, RBFOX1, TCERG1L, MAZ, NLGN1, KCTD13

Column: cn3c00442_si_003.xlsx-DEL_DE_UP_filtered_adjp_1-Unnamed_0
Caption: cn3c00442_si_003.xlsx
Genes (66): KHDC1L, TCF7L2, RGN, LGALS3, FLRT3, GALP, ELMOD1, SYNGR3, PCDHGA3, GYPC, LRRC61, ZNF804A, TXNRD2, BOK, GAD2, NSMCE1, PBX3, S100A13, RWDD2B, DLK1, LHFPL6, SEMA5A, VGLL3, TRIM4, GAD1, GNG11, CFAP300, PRSS12, TGFB1I1, CRYM, LIX1, HLA-B, STXBP6, ARL4A, DHRS3, C1QL2, FAM50B, SYT1, FAM43B, SYNPR, DCLK2, MPHOSPH8, ANGPT1, NEFM, CCK, ADORA2B, KITLG, TCEAL6, HSD17B14, QPCT, SPATA6, CRH, TLL1, COMT, SLN, PTX3, PCDHGA7, VEPH1, NKX6-2, EFNA5, FKBP9, XKR8, CTSF, ZNF736, FOXP1, GRIA4

Column: cn3c00442_si_003.xlsx-DUP_DE_DOWN_filtered_adjp_1-Unnamed_0
Caption: cn3c00442_si_003.xlsx
Genes (10): FAT4, SLC24A2, USP6NL, MAL2, DPP6, EPHA5, TCERG1L, RBFOX1, CHL1, ADAMTS3

Column: cn3c00442_si_003.xlsx-DUP_DE_UP_filtered_adjp_1-Unnamed_0
Caption: cn3c00442_si_003.xlsx
Genes (54): PCDHGA7, SYCE1, ASGR1, RCAN3, PLPP2, KANK3, SLC2A4RG, GRIA4, GNG11, SLC24A3, SNTG1, QPCT, EN2, NSUN5, FLRT3, FHIT, HRH3, SEZ6L2, GNG8, C12orf75, NINJ1, ID4, RGS9, LRRC61, TCEAL6, ST8SIA3, NDNF, TLCD3B, CCK, RWDD2B, SYT1, NT5C, S100A6, RCN1, UBE2E2, CTSF, IFI27L2, ARL4A, RNF43, POU6F2, MGAT4C, VAMP5, NSMCE1, TCF7L2, PCBD1, MAZ, TOX2, STXBP6, SPOCK2, RASSF4, FAM50B, FIBIN, PPP1R1A, BTBD17

Column: cn3c00442_si_003.xlsx-DEL_DE_CT_filtered_adjp_1-Gene; cn3c00442_si_007.xlsx-RBFOX1_DEL_DOWN_UP_16p11_2-Kostic_et_al_2021_CTRL_vs_DELETION_cell_specific_pseudobulk_DEG_adjusted-p_0_1
Caption: cn3c00442_si_003.xlsx
Genes (104): ELMOD1, KHDC1L, NEUROD6, CRYM, GAD2, KIF22, ARL4A, CDYL2, XKR8, LGALS3, HSD17B14, ALDOA, KITLG, SLITRK2, FAM50B, CFAP300, LIX1, GNG11, VEPH1, RGN, SLITRK4, BOK, PRRT2, S100A13, DCLK2, BOLA2B, DLK1, LHFPL6, GAD1, TGFB1I1, RBFOX1, NEFM, ZNF736, ASPHD1, CCK, PCDHGA7, SLN, BACE2, TRIM4, LPL, HLA-DMA, FKBP9, NSMCE1, LRRC61, TAOK2, RWDD2B, MAL2, MAZ, CORO1A, INO80E, VGLL3, PTX3, GRIA4, EFNA5, GYPC, HLA-B, GPM6A, TCEAL6, CHL1, SPATA6, MPHOSPH8, CDIPT, FLRT3, DOC2A, FOXP1, ADORA2B, TMEM219, IGSF10, SYNPR, PCDHGA3, ZNF804A, CNTN4, COMT, SEMA5A, CRH, NLGN1, DHRS3, FAM43B, AJAP1, MAPK3, ANGPT1, GALP, SYNGR3, QPCT, KCTD13, TXNRD2, TLL1, TCERG1L, MT-ND2, SEZ6L2, NKX6-2, PLPPR1, PPP4C, TLCD3B, PRSS12, STXBP6, DPP6, PBX3, C1QL2, CTSF, HIRIP3, SYT1, TCF7L2, CARTPT

Column: cn3c00442_si_003.xlsx-DUP_DE_CT_filtered_adjp_1-Gene
Caption: cn3c00442_si_003.xlsx
Genes (64): CTSF, QPCT, FAM50B, PCDHGA7, NT5C, PLPP2, TOX2, DPP6, TCEAL6, LRRC61, ARL4A, UBE2E2, TLCD3B, STXBP6, EPHA5, KANK3, POU6F2, FLRT3, C12orf75, TCERG1L, SLC2A4RG, RCN1, TCF7L2, GNG11, MGAT4C, FAT4, S100A6, MAZ, NSMCE1, USP6NL, SYCE1, PPP1R1A, HRH3, RBFOX1, MAL2, RGS9, VAMP5, RWDD2B, CHL1, PCBD1, IFI27L2, ADAMTS3, SLC24A3, EN2, RASSF4, SYT1, NINJ1, SLC24A2, FHIT, SEZ6L2, RCAN3, BTBD17, RNF43, NDNF, ST8SIA3, ID4, SPOCK2, GRIA4, NSUN5, GNG8, ASGR1, FIBIN, CCK, SNTG1

Column: cn3c00442_si_004.xlsx-GO_BP_DUP_DOWN-Genes
Caption: cn3c00442_si_004.xlsx
Genes (8): EPHA5, MAL2, SLC24A2, ADAMTS3, FAT4, RBFOX1, DPP6, USP6NL

Column: cn3c00442_si_007.xlsx-RBFOX1_DEL_DOWN_UP_16p11_2-Fogel_et_al_2012_Differentially_Expressed_RBFOX1-Dependent_Genes
Caption: cn3c00442_si_007.xlsx
Genes (944): ELAVL2, ZNF428, PTPRE, ICAM2, ST3GAL1, TMEM121B, PLD1, SV2B, LMOD1, MMRN1, NACC2, SDC2, SGO1, HELT, ALPK2, PRKAA2, ELAVL3, NR2F1, CRYZ, SHD, MCF2L, CDKL2, CAVIN1, GPR132, KBTBD11, MESP2, DSG2, CCDC110, RASGRF2, ENTPD8, POTEF, FILIP1, MGAT4C, F11R, RFK, GRHL3, HAPLN3, ABCG1, ADGRV1, NEDD4, SLC47A1, ARID3A, PDGFRB, ADGRB1, GABRB3, SCG5, CCPG1, LMCD1, NIBAN1, FAXC, EGLN3, REG1A, MAP3K10, MEX3A, PODXL, EVI5, CRIM1, AMH, TNS3, NRXN3, DNAI7, P3H2, REEP3, POU1F1, IL37, WWC2, LRP1B, TIAM2, FBN2, FABP6, SPAG1, PIK3C2A, UXS1, GUCY1A1, PPM1H, LPCAT2, MFNG, SORBS2, MYL9, CCDC120, COL1A1, ASTE1, MAMDC2, LCT, IL1R1, GPC5, PRKCG, RTN2, EMP1, SLITRK2, SLC36A3, GADD45G, CRMP1, SYNPR, FOSL2, RIMBP2, TMCO4, TNFRSF19, CD9, MT1F, CERKL, TAGLN, ALDH3B1, HNMT, OAS1, PLPPR1, CAV2, INA, TMEM204, IL32, DDAH1, CAP2, POSTN, ITGB3, BCAN, ZNF488, RGS11, ITPR1, TMEM169, CIB3, GDF6, VLDLR, SLC39A8, BTBD18, SLC12A5, TMEM139, PAK3, SERPINA3, C1S, HHEX, SOST, PLIN1, ARHGEF2, DLG1, EPDR1, FBLN2, VAT1L, CDH9, PSG8, SHISA9, CERCAM, COCH, GBP1, G6PD, MYO5C, UBA7, IL33, HKDC1, BCL11A, LAMA4, SLFN12, PAX2, FAM107B, GCNT4, PRKG1, GUCY1B1, DNAH11, MCFD2, VDR, ARHGAP29, CD164, CYP26A1, DSP, SHANK1, DPF1, PLXDC2, BAHCC1, PMP22, NREP, SLC6A3, BSN, ANXA3, NEDD9, ARPP21, RHOJ, SOX11, PCDH15, SBK1, LGALS3, MST1R, ANO1, ENPP5, FOSL1, COL9A1, EMX2, SPOCK1, BCAS4, S100A11, SPOCD1, CD44, ZC3H12A, KCNA5, COL4A1, ITGA2, LTBP2, HOXB6, SV2C, GPNMB, IGFBP2, EYA2, KIF3C, TMEM131L, MYT1L, CRYAB, UBD, ATP1A3, AOAH, SCG3, PLD3, LOXL2, COL12A1, ZNF704, CD58, SYT13, SLC32A1, ANKRD1, CLDN23, KRT7, TKT, MYH15, ST8SIA3, ACTA2, CHN1, SHLD2, KDM6B, ANGPT1, STARD4, GAD2, TGFBI, MAOB, SYN1, DYNLRB2, EEA1, GPC3, SATB2, ADAM9, ABCC3, NOD2, DYNC2H1, LOX, ANKRD33B, MAP3K1, CXCL14, CEMIP, CPA5, SREBF1, ZBTB16, FREM2, PLOD1, FZD8, SYTL2, EFR3A, ACRV1, GLTPD2, CD248, KALRN, DMBT1, ASS1, CDH20, SLCO2A1, SH3BP5, SMOC1, TMEM14A, PRKAG2, CAPN9, CADM2, PCDH11X, MEIS3, TRAF3, FKBP14, KCNMA1, DUOX1, CCDC9B, ITIH5, ID3, CCN2, SFRP4, GLMP, ITGA4, H4C2, TMEM151B, SCN4B, CDC42EP3, FERMT1, NEXN, NYAP1, SYNM, EGFR, PON2, ELN, FAM163A, LOXL4, BCAM, BEST3, GALNT17, SERPINE1, OLFML1, PHF21B, POLR3G, BACE2, HSD17B3, PLOD2, CALN1, TBXT, HACD1, CTSH, CDH13, PAWR, PIR, LRAT, PVRIG, INPP4B, HEATR5A, BHLHE40, HBEGF, MXRA5, SEZ6L, NMNAT2, FBXO32, FMO1, RILP, NPTXR, DISP3, ATP11C, MAPK8IP2, PUM3, MET, SC5D, MAN1C1, IGFBP3, PTPN14, SERTAD4, HTATIP2, TLCD4, VSIR, TNFAIP2, ONECUT2, CELSR3, CHRNB2, ATCAY, SSPN, PDLIM1, WDR87, COL4A5, FLNC, SPNS3, LEFTY2, TBX15, KIF17, KDELR3, CELF5, CPM, GCM1, HPSE, HOXB2, TMEM179, RGS3, UGCG, PIRT, MORC4, RRAD, RPE65, SCG2, PAPPA, IQSEC3, SHOX2, RABGAP1L, CSNK1E, SPATA6, GPRIN1, DEUP1, CEP126, ADAM19, TWF1, ALDH1A3, SEC14L2, RGS5, SYNJ2, FZD6, BNC1, CPA4, CEBPD, RAPGEF6, PLPPR4, EPCIP, TLE2, RUNX1T1, BOK, CALD1, CPZ, ALCAM, SBSN, CFB, OGFRL1, NRG2, KCNIP1, GPR101, RFX8, PTGR1, CBX2, SUN3, GALNT5, CALB1, PPP1R17, WWC1, ENPP2, GPHRB, CDKN2B, GSTK1, SEMA3A, LIF, NQO1, KIAA1549L, SNCA, SNX7, PCGF5, ETV7, TSTD1, LHX2, PLXND1, BCAT1, LAMC1, FAM162A, SLC38A6, IP6K3, NPC2, RRM2B, ZNF517, CCN1, IL6ST, PARD6B, BDNF, ACSS3, FRZB, EMP3, GPD1, PLEKHG7, AXL, MGAT5B, ARPC1B, ARTN, LIMD2, CYTL1, SFXN3, NCEH1, PDGFRA, RSU1, PHACTR1, COL18A1, CHD5, RBMS1, ADM, AHNAK, EGFL6, OSCAR, MUC12, CPNE9, RNF207, COL4A6, FAM171A2, SUMO4, LCTL, IAH1, PIPOX, LPP, CPVL, GNG8, CXCL2, PSTPIP1, SULF2, ADH7, CD36, RAB41, SEMA6C, KIAA1217, ITGA7, CLDN1, PLAU, NT5E, PRUNE2, NFKB2, FGF6, PRSS23, PPFIBP2, IQGAP2, TSPAN12, ADAM28, CATSPERD, SLC8A3, IFITM3, TRIM22, PTPRU, LIX1, WIPF3, MYO1C, COL26A1, EPHX1, MUC16, LRATD2, DUSP8, MAP1LC3C, CENPV, CFAP95, ABCB4, PI15, TRPC3, FLNB, NEBL, CNN2, AGL, SMOX, TWSG1, COL5A2, DENND2D, PGBD5, GABRB2, PLEKHG4B, IGDCC3, RAI14, KLHDC8A, TRPM8, PPEF1, FXYD7, LAMA3, DLG4, CA12, DCLK2, MAML3, CLVS2, IGFBP7, CTHRC1, H2AC13, ADORA1, SLC26A6, CES1, PIEZO1, MID2, HSPA2, SCRT2, NSG2, IRF5, SCRG1, DDC, RPL18A, KCNN2, TPM1, PRMT9, KIF26A, LRRN2, HLA-DRA, ARL4D, LGALS12, MAST1, RAB32, MARCKSL1, HPD, TMEM232, CECR2, PLD5, FAM43A, RASGRP2, ARID5B, ADGRG4, ETS1, RTP1, THBS1, TLR3, C1R, TCF20, HTRA1, ITGA3, SVOP, LRRC55, UBE2QL1, CNTNAP3, KIF21B, PLPP7, SLC12A1, WNT2B, TAC3, STX11, ZMYND8, KCNQ2, ITGB4, CYB561, L3HYPDH, COLEC12, HPX, OPTN, AHNAK2, HMGN2, OIT3, ADAMTS8, PTPRC, PHF11, GPC6, RPL39L, DAPK2, MYADM, AP3B2, EFEMP1, TUBA3D, SLC8A1, HEATR9, HEPH, SLIT3, SNX10, LRRC26, SEL1L3, S100A6, STMN4, SEMA3E, FGF9, PPP1R16B, GRIP2, DMD, GAD1, ARHGAP33, C5AR1, CASP1, SMCO4, FAM107A, CCL2, RIPOR3, EPHX3, PROS1, PLAT, TMBIM1, GPC2, NOTCH2, ACSBG2, GDI1, TSGA10, L1CAM, ZFYVE27, NRXN1, ELMOD1, ACVR2B, CREB3L1, HEXB, CRH, NDNF, DLX5, TPH2, CHST7, SERINC5, TINAGL1, DNAJC1, CREM, GALNT9, FEZF2, RNLS, ACKR5, MYOT, KCNIP2, RANBP3L, CNTN2, TGFBR3, JAZF1, TAFA5, SRPX2, F5, ITGAV, CLIC6, MARVELD1, TGFBR2, RCAN1, ASAH1, ME1, UNC5D, PRAP1, DLX1, BCL11B, JAKMIP1, CFP, NRTN, KIT, PLA2G6, SLC8A2, NPR3, STARD13, P2RY2, EHD2, SRRM5, PALM2AKAP2, PRKX, PDE11A, FAS, SGIP1, IL4R, BHLHE41, RCOR2, STH, SLC23A3, SOX4, GBP2, LRP2, HMGCS1, HNF4G, SMAD3, NRAP, KCTD13, DSCAM, IKBKE, CORT, MAN1A1, CDH6, TOM1L1, DTNB, DNMT3B, IFITM5, FRY, CAV1, TTC39C, UNC79, RUNDC3A, ASB9, FSTL1, RAMP1, PROM2, PLS1, SORCS2, CA8, DENND1B, FAM222A, OLFML2A, MATN2, TNNC1, NSG1, HOXB4, TPBG, C1GALT1, RPL41, GPR171, MCF2, BRSK1, SRBD1, FUCA2, GDAP1L1, CCNA1, CD47, CCND1, CCL5, PRR5, NPAS1, AXIN2, MUC1, SMPD3, LTC4S, AKNA, TFPI2, USP49, FNDC3B, TLE5, CXCL16, TENT5B, SPATA4, ADAMTS15, KDR, GPR179, CMC1, HOXB5, VASH1, CDK5R1, GNG2, ADRA2B, MEGF6, NNAT, CTSV, SCD, DCX, GPR176, TIMP1, IGFBPL1, TEAD4, IL5RA, YPEL1, C1QL2, CFAP141, PAPSS2, TMEM64, SLC37A2, P4HA3, AGPAT4, STPG4, SLC16A6, FGF2, NEFL, RNF144A, ACTL6B, MED27, TBCK, LY6G5B, HIC2, ROBO2, TET3, C1QL1, BRINP2, COL5A3, H1-10, CALM1, SLC7A11, INKA2, RARG, MCRIP2, MAFB, TEX11, ANXA2, SULT4A1, CHI3L2, DHCR7, FNDC1, TMEM196, DLX2, NTRK3, FAT2, KIFC3, CADM3, PLPPR3, SCGN, LGI1, SLIT2, RAB37, SAMD9L, SYT9, ANXA1, MGST1, ST18, PPY, FAT3, DAB2, HK3, GRB7, TEK, THSD1, TRPM4, TXNIP, NANOS3, ACOT4, CHD7, NRXN2, MYT1, SCUBE1, MSRB3, GRIA2, SYNDIG1, TENM4, GRID1, PIERCE1, SCGB3A1, MFAP4, SRRM4, P4HA2, ZNF521, RAB11FIP1, RGN, KAT2B, DAPL1, AFAP1L2, CAPG, EXD1, CRYGA, STMN2, ANOS1, PREX2, DPH6, PLEKHG6, DIO3, MLNR, LEMD1, PRR18, DHCR24, MAP3K3, MAPT, NLGN1, MIDN, POLD4, KCNJ16, TH, PTPN5, CELF3, MSMO1, RHOB, NRG1, CA11, COL11A1, CCDC158, TMEM135, ITM2A, CACNA1B, BTG1, TUBB3, DTX1, CEP290, PTN, ACOX2, IFITM2, S100A10, MIA, PITX2, ANKEF1, ZYX, SAMD9, NID2, ITGBL1, TLR4, FA2H, GALNT18, DNAAF6, VGLL3, KCNMB4, OSBPL10, TRPM3, VEPH1, TRIM61, PAMR1, SLC4A10, CPLX2, IMMP2L, MALT1, COL23A1, H1-3, LMNB1, BST1, GCNT1, TAGLN3, SLC7A5, CYYR1, SYNPO, ADH1B, CCL20, COX8C, CDO1, CHORDC1, A2M, EBF3, CWH43, ZAR1L, SPHKAP, NCALD, INSM1, ITPR2, MBNL2, SLC17A8

Column: cn3c00442_si_007.xlsx-RBFOX1_DEL_DOWN_UP_16p11_2-Fogel_et_al_2012_RBFOX1-Dependent_Genes
Caption: cn3c00442_si_007.xlsx
Genes (585): UBAP2L, HSP90B1, RRBP1, ATP1A1, GANAB, PTPN11, ACTN4, MYO5A, CDC42BPA, EXOC7, HSD11B1L, B4GALT4, PI4KB, IPO9, CTNNB1, PKM, EIF3L, CLTC, HPCAL1, TRIM28, STIM2, NDFIP1, MSN, EEF1A1, NNAT, NRDC, CSDE1, RPN2, TKT, CADM4, TMBIM6, SINHCAF, HSF2, RPS8, KITLG, AP2M1, WDR6, RPS27, GSE1, CDCA7, CLPP, ANKRD17, SMARCC2, TMEM183A, TPD52L2, HNRNPA1, F3, PEX5, GOLIM4, TUG1, ARNT2, MAGED1, PTOV1, DBN1, SCARB2, ALDOA, LTBP3, ZCCHC17, CALM3, OXR1, PALLD, HDLBP, DGUOK, PSMC5, AHSA1, POLR2E, ARCN1, ADH5, QKI, CUL4A, TIMP2, CDK11A, PTBP1, SRSF4, CLCN3, CBX3, HSD17B10, CFI, LRATD1, TAF15, KARS1, SUGT1, SEPTIN9, RWDD1, PPIB, PRKD1, TTC3, CCNI, SESN3, HNRNPA2B1, PDIA6, MAP4K4, DDX24, RPL23, COL4A2, PSMA7, CSNK1D, DYRK4, NOP53, BBX, PLEKHA3, MACROH2A1, APP, CPE, ZNF384, COPS8, CKAP5, MCM7, ATXN2, LRRN3, CARD8, AKR1A1, YWHAZ, MYH9, RPSA, CTTN, MLEC, USP11, CALR, SLC35B1, CHL1, ABCA1, CCT6A, MTX3, CELSR2, MIER1, PPM1G, USP8, PTGES3, RAPGEF1, NCOR2, CLSTN2, MYEF2, CAPRIN1, CSNK1A1, DCLK2, GPI, GNS, TUBA1C, SAR1A, MYL6, VDAC2, ACLY, SCGN, PDZD11, DLG1, FEZ1, CHID1, FXR1, ARF5, LDB1, RPS2, BLOC1S6, FUBP1, KHDRBS1, MTSS1, BAG6, PSMD10, RPL7, FKBP8, PUF60, SYNCRIP, HNRNPC, SAMD4A, TM9SF2, CPEB2, BRD2, SF3B2, GNB2, CAPN5, SNRPN, NEO1, CNNM2, EIF3E, MACF1, DHX40, ATP5MK, PSMD7, DDB1, ATP5F1A, SOX9, ATP5F1B, PRKCA, MTA2, FBLN1, FAM168A, PFDN5, WDR86, A2M, HACD3, NUDC, CLTA, CTNND2, MCM4, ADGRB2, CUL3, SUPT16H, PSMD2, PCNX4, EP400, UQCRH, PPP1CC, PPHLN1, TCF7L2, MARK2, ADGRL3, EPHB2, NFE2L1, DYNC1H1, DDOST, RPS15A, NDRG2, PRMT1, TLK2, ENAH, POGZ, LRP8, WSB1, ROBO2, MTCH1, ITGB1, RPL3, SSBP3, TEAD1, RAD21, RPL13A, MYO1B, DDX17, RACK1, ACACA, HNRNPH1, CLIP3, MTSS2, NCOR1, CLCC1, ARF1, PFN2, RBBP4, FOXM1, PTPRZ1, GLG1, CNN3, TNRC18, MRPL47, APEX1, EPHX1, UBA1, RAD1, LMNB1, SS18, CLIP2, APLP2, CCZ1B, PTPRG, ST13, LMAN2, NFIX, PPP2R1A, NPM1, SMARCA4, ARID1B, PTPA, CLASP2, DROSHA, DPYSL2, CALD1, HSP90AB1, HMG20B, ATP6V1G2, RPS6, PTPMT1, ADGRL2, UBP1, PSMA2, CENPN, DNAJA3, SPECC1L, HNRNPAB, MMP2, BPTF, PSMB1, SETD5, NCAN, MAGI2, CHMP5, ADAR, CCDC88A, SPTAN1, FGFR1, NRAS, IGSF3, PODXL, SKP1, SPAG9, MCAT, TOP2A, NOMO2, PLEKHM2, NFIB, SEC24B, EIF2AK1, HMGCR, PSMB5, RAI14, ITGB5, LTBP1, ZMYND8, CDC123, NASP, NCAM1, DDR1, HIRIP3, PTMA, MMADHC, BABAM1, KIF13A, OGFOD3, HNRNPDL, FADS1, PICALM, ZNF711, GTF2I, EXOC1, VTA1, TALDO1, RHOC, MORF4L1, BAX, CTSB, FLOT1, ADD3, KIAA0319L, AP2B1, TCP1, PTK2, RAB5IF, HMGCS1, SMG7, NRBP1, HSP90AA1, RPL8, MFSD1, VPS39, DST, PIGX, NCKAP1, NSA2, PAICS, PJA2, WDR82, PSIP1, TNIK, HSPA8, CIRBP, ABI1, SQLE, LGALS3BP, ATP6V1B2, MYO18A, ENSA, ELN, FSTL1, WNK1, ACSL3, PTPRS, EIF3C, CPXM1, GLT8D1, EIF4G2, XRCC6, ABL1, PAK1, RHOBTB3, DDX3X, PRKAR1A, ZACN, COPB1, RPS17, PHACTR4, BCAN, EMC10, FSCN1, SREBF2, PYGB, KDM3B, SGTA, PCM1, GNAS, VPS4A, GPBP1, IDH2, TANC2, LDHB, RPS3, PSAP, TUBB, CALB2, FEZ2, SRP72, ANXA6, WLS, TOP2B, HLA-A, VCP, TERF1, YIPF3, ATP9B, KANSL3, CBX5, RTRAF, RPL17, USP22, EIF4B, SRRM2, CYFIP2, SNURF, PGPEP1, MTMR3, RHOA, MRC2, SPG7, WRN, NOTCH3, NUSAP1, GALNT10, NUMA1, STARD7, PHB2, OPA1, CLSTN1, MATR3, CANX, CTSD, AMBN, FMR1, DCLK1, MAGI1, PTPRA, KTN1, ABI2, PGD, PSMB4, MAP7D1, ACTB, SNRNP200, CCT7, CD81, NME1-NME2, ITM2B, UBTF, GAB1, KLHDC3, CYB5R3, PABPC1, STAU1, POC1A, ILF3, URB1, C4B, SGSM2, PPA2, ARL8A, DNAAF2, PML, PDIA3, ATXN10, NIPA2, PON2, ITGB4, FLNA, NAXE, RNF130, NUCLEOLIN, DMAC2, GOLGA2, UBAP2, EWSR1, MEIS2, HNRNPH3, HNRNPUL2, CD74, MTHFD1, VIM, DTNBP1, RPL4, SET, CIAO2B, AGRN, SPARC, EIF3A, SPTBN1, BSG, ADD1, SLC39A7, CTNNA1, ZNF263, SSR2, FAM13B, KDM1A, CUX1, NT5DC2, NRP2, EZR, FUS, CMC2, DOCK7, DCUN1D2, VEZT, OAZ2, ACAA2, MYO6, ATP5PD, GFAP, MPZL1, CRACD, EIF3G, ANK2, PLOD2, DNM2, NOMO1, TJP1, LDAF1, PSMA4, CALU, CHD3, FERMT2, OS9, RPS10, NEDD4L, ADAM9, HIPK2, HSPA9, FDFT1, DDX5, GPM6B, STOML2, SORT1, SLC20A1, GAPDH, PJA1, VPS13D, PRPF8, RALGAPA2, GDI1, CCSER2, RRAGB, RPS20, SQSTM1, SPP1, PEPD, HK1, ZFR, HNRNPA3, MFF, CLU, HTATSF1, NONO, STAG2, ENO1, HNRNPD, AP1G1, AZIN1, DDX6, PLS3, IGF2BP2, PBX1, FLOT2, PUM2, EMC4, MGRN1, NOTCH1, DHX9, EPB41L1, EEF2, TPM4, PSMB7, CRAT, UCHL1, PTPN13, SLC1A3, WDR26, GRINA, PAM, HNRNPK, LRPAP1

Column: cn3c00442_si_007.xlsx-RBFOX1_DEL_DOWN_UP_16p11_2-Fogel_et_al_2012_Combined_Differentially_Expressed_RBFOX1-Dependent_Genes_and_RBFOX1-Dependent_Genes
Caption: cn3c00442_si_007.xlsx
Genes (1507): NUSAP1, ZC3H12A, F3, CDO1, CRMP1, CLASP2, SGTA, PPFIBP2, TUBA3D, ACTL6B, ADAMTS8, MYH9, CFAP95, WWC2, SLFN12, LIF, CRYZ, ANXA1, SPTBN1, SYNM, ANKEF1, SLC7A11, COL5A2, FAS, SEMA6C, OGFOD3, PCGF5, FRZB, MLEC, TBX15, SVOP, SERINC5, TGFBR2, TMEM64, GDI1, QKI, BCAS4, GPC3, GLT8D1, SMOC1, IGDCC3, NPC2, MYO6, TNIK, SORCS2, SMOX, PCM1, DCX, SMARCA4, SCRT2, TOM1L1, AGPAT4, TWSG1, HSF2, PPY, AKNA, CDH9, NRTN, H1-3, MAOB, DUOX1, RPL18A, KIFC3, HLA-DRA, SLIT3, CPM, MYADM, MTA2, WLS, CCNI, PRKCA, CAV1, PSMD2, VCP, TAF15, KCNIP2, LRPAP1, LRP1B, ZCCHC17, BCAM, DNM2, NRAP, CHD7, SMARCC2, MAML3, SPOCK1, IAH1, UXS1, ATP11C, B4GALT4, NUDC, SLC37A2, PTPN11, USP8, ARF5, MET, FNDC3B, PLAU, TIAM2, RCAN1, P4HA2, TMEM169, ZNF488, ABCC3, TSPAN12, PGBD5, RRAD, GBP2, CDC123, CTSB, FREM2, SEPTIN9, PLPPR3, CXCL2, TPH2, DSCAM, DDX6, SLC36A3, DNAH11, HOXB4, CCN1, WDR26, TPD52L2, NSA2, ZBTB16, TRPM8, ARL8A, ATP1A1, RALGAPA2, ACSL3, CFB, LY6G5B, TGFBI, HPX, IL6ST, NCAM1, FAM107A, CA11, SH3BP5, CCL2, PICALM, CARD8, FEZ2, STARD7, CSDE1, CTHRC1, NCKAP1, DBN1, PRMT1, CLIP3, HNRNPA1, NANOS3, BCL11A, WDR86, VPS13D, PLEKHG6, KCNIP1, PPHLN1, ARHGAP29, PHB2, RWDD1, CRIM1, TRIM61, FDFT1, STIM2, IDH2, FGF6, TNRC18, SESN3, HMG20B, SPAG9, PABPC1, NPTXR, MFF, CCL5, GCNT4, BRD2, CXCL16, CPNE9, TJP1, TMEM139, MTCH1, ACTB, EMC4, SDC2, SYT9, CCL20, MYO5A, MMRN1, RPS20, FEZF2, BNC1, INSM1, NIPA2, ACACA, RNF144A, RCOR2, GPR171, ID3, ARID5B, AHNAK2, CCDC158, SSR2, PSMB1, GPHRB, RASGRF2, ELMOD1, BRINP2, C5AR1, P4HA3, BOK, SLC26A6, ME1, ADAR, CD36, GANAB, KCNJ16, EGLN3, TMEM179, ETV7, TPBG, TEAD1, WIPF3, GDAP1L1, MAGED1, ROBO2, SCN4B, GLMP, ST3GAL1, NTRK3, AZIN1, DLG1, ARF1, SLC4A10, LIMD2, ADH7, AP3B2, SBSN, KHDRBS1, EGFR, RNF130, SLC35B1, LRRC26, PAMR1, PLS1, ELAVL3, NT5E, DLX1, GDF6, PLXND1, SREBF1, FOSL1, MEIS3, PLEKHM2, RAB32, COL4A1, CXCL14, AFAP1L2, FAM171A2, SMG7, PDLIM1, LPCAT2, KIF3C, PAPPA, PTPRG, TUG1, EMP1, ACLY, LAMA3, PITX2, RPS6, GCNT1, MCF2L, MMP2, ARCN1, TMEM14A, ADGRL2, SLC6A3, MARCKSL1, JAKMIP1, GNAS, CKAP5, ARID3A, NIBAN1, RPS15A, SYNJ2, H1-10, CALB2, TRAF3, TTC3, DDB1, NID2, USP11, PSG8, ATP1A3, DNMT3B, FLOT1, LMCD1, GABRB2, RABGAP1L, TWF1, DTX1, CFI, CDKN2B, SRPX2, POLD4, TMEM131L, MGAT5B, MYT1, ITM2A, CBX2, FAT2, ADAM19, NEXN, DDX24, RPL4, DHX40, SNX10, INKA2, ENTPD8, EIF4B, UGCG, RASGRP2, INA, YPEL1, CECR2, SEL1L3, PRKG1, POLR3G, DMD, ARPC1B, NSG1, FGF9, APP, THSD1, PHF11, APEX1, CDH6, AOAH, EMC10, SLC16A6, KANSL3, IMMP2L, CHST7, DYNC2H1, DEUP1, SULT4A1, SFRP4, CD58, FKBP8, RPN2, HNRNPH1, CWH43, CPE, F11R, PARD6B, GAPDH, CD248, NEO1, CSNK1A1, HNRNPUL2, NFE2L1, SUPT16H, DPYSL2, APLP2, NOMO2, CDC42BPA, CRYGA, LRRN3, DHX9, NDNF, DSG2, ETS1, WNT2B, SKP1, GRID1, FERMT2, ADGRB2, SPHKAP, IQGAP2, HPCAL1, DCLK2, HNRNPA2B1, MAMDC2, MGRN1, SAR1A, NRXN3, CCDC110, TKT, ZNF384, ARPP21, PRPF8, PTMA, CAPG, RGS11, CLTA, TMBIM6, AMBN, BBX, DNAAF2, PTK2, KDELR3, DDX3X, PPEF1, SPP1, IFITM2, SAMD9, MYL6, GABRB3, H2AC13, ACRV1, CADM3, THBS1, HSP90AB1, ADM, KARS1, PAX2, CASP1, GPBP1, CPXM1, MIDN, ITGA7, POGZ, SEMA3A, ITGAV, FMO1, DST, CTNNA1, EEF2, BRSK1, COL1A1, PCDH15, CRACD, SORBS2, KCNN2, UBE2QL1, SLC12A1, TCF20, SLC1A3, PIR, TLE5, FLOT2, HEPH, GPC6, CD81, PTPN14, SNURF, ILF3, HEATR9, ST18, ATXN10, ZAR1L, TIMP2, TRIM28, ABCB4, TALDO1, MFAP4, PRSS23, PIRT, TGFBR3, ADGRV1, MYH15, SEMA3E, RPL23, PLXDC2, EIF2AK1, CA8, ATP5F1B, SCGN, HACD1, AGRN, HTATIP2, RFK, ICAM2, HOXB6, ELN, TAFA5, MPZL1, ALDOA, WDR6, PAICS, LRATD2, FEZ1, HKDC1, SOX9, ACAA2, CHORDC1, CD9, PLOD1, IGFBP7, TM9SF2, FAM107B, SLC8A1, FUBP1, SC5D, BCAT1, SATB2, CORT, VGLL3, SHISA9, PSMC5, PVRIG, TET3, MLNR, PSMA7, CLPP, PTPRU, CCPG1, VLDLR, PFN2, PFDN5, PSIP1, CCT6A, UBA7, MFSD1, STH, PI4KB, ATP6V1B2, TLR3, SNCA, DNAI7, MORF4L1, GFAP, CCSER2, RNLS, TMEM196, TRPM4, CLSTN1, CRH, VTA1, LRP8, HSPA2, ACKR5, CD47, CLVS2, UBAP2, CLIC6, SEC24B, NRG1, SCG3, CREB3L1, CTSH, NASP, GPC2, MYL9, PJA2, CHD3, CPA5, MCF2, WDR87, HNRNPH3, SF3B2, RPS2, KCTD13, CD164, SLC7A5, DNAJA3, CNNM2, TNNC1, PDIA6, PHF21B, CUX1, GADD45G, CAPN5, RTRAF, EMP3, NONO, PRR5, TENM4, PSMD10, RFX8, ANGPT1, CIAO2B, PSMB7, COL18A1, COL9A1, DGUOK, VIM, NDRG2, FMR1, KDM3B, HOXB5, PALLD, ANXA6, IGF2BP2, ITGB4, PSMA4, MST1R, PRMT9, SRRM4, SYTL2, FRY, PKM, EIF3E, RPS10, PPM1H, DTNB, ITM2B, PRUNE2, EP400, SEC14L2, GRIA2, NEFL, FUS, EPB41L1, AXL, DISP3, OLFML2A, TERF1, KAT2B, GPNMB, FERMT1, RPL17, MARK2, GPR101, HTATSF1, TMEM232, BSG, SLC8A2, RAI14, BCL11B, EPHX3, CACNA1B, STX11, KDM1A, IRF5, BCAN, LGALS12, MSN, HPD, NRP2, PLS3, CELSR2, PEX5, CCDC9B, LAMC1, HMGCS1, CCDC120, HNMT, DNAJC1, FGFR1, LOXL2, HSD17B3, FZD8, MAP3K1, ADRA2B, MATN2, COL12A1, PDE11A, MEGF6, FAM222A, CPVL, ACTA2, ADORA1, IL1R1, MAP1LC3C, NRDC, GUCY1B1, OS9, HACD3, IKBKE, CMC1, ITGB5, CATSPERD, CLDN23, ZNF711, MYO18A, P2RY2, CFAP141, COL4A6, VASH1, COCH, GTF2I, ENPP2, FSCN1, HNRNPK, SHD, PSTPIP1, CIB3, MID2, F5, MACF1, CDCA7, KIF17, MALT1, ASAH1, ATP5F1A, ATP5MK, NPR3, EIF3A, COLEC12, SREBF2, YIPF3, RPS8, TUBB3, HTRA1, ACTN4, CHD5, KCNA5, PSMB4, OSBPL10, GPD1, ACSBG2, SLIT2, HNF4G, CSNK1E, SPAG1, CPZ, PSMB5, CYFIP2, TLCD4, UBD, SGO1, C1QL2, RRAGB, EXOC7, ITGBL1, PTPN5, SFXN3, PLPPR1, CPA4, ADH1B, PLOD2, XRCC6, LGI1, LTBP2, CNTNAP3, KCNQ2, NRBP1, ANK2, STARD4, PIPOX, LHX2, GCM1, DLX2, PLPPR4, ZNF704, SPG7, SCGB3A1, A2M, CHRNB2, ACVR2B, SAMD4A, SGSM2, MATR3, CES1, SRBD1, GPR176, TEAD4, LRAT, NCOR1, SCRG1, CDH13, LTC4S, ATP9B, IL4R, SETD5, SRRM5, EWSR1, PUM2, SRRM2, ENPP5, TOP2A, MAP4K4, MYO5C, GSTK1, EPDR1, IL37, EVI5, DAB2, POU1F1, CD44, FADS1, KIT, PIEZO1, PDGFRA, ALDH1A3, RIPOR3, KIF21B, MAN1C1, SULF2, NCEH1, LEFTY2, PLD1, MCM7, FAT3, GPR132, TLE2, SUGT1, LGALS3, KCNMA1, NDFIP1, FUCA2, MTSS1, MYT1L, MT1F, BTBD18, MAFB, ACOX2, RRM2B, CHI3L2, BAX, ANXA2, NPAS1, HSP90B1, MSMO1, PTPRA, RAB11FIP1, TMBIM1, EEF1A1, FKBP14, HSD17B10, PRKX, PSAP, LDB1, ADAM28, USP49, MUC16, SPARC, ATP6V1G2, GALNT18, LAMA4, TUBA1C, SEZ6L, PIGX, SLC12A5, CCNA1, PROS1, NEDD4, EPCIP, EFEMP1, CIRBP, TMEM183A, HNRNPAB, VDAC2, FABP6, NPM1, LGALS3BP, SSBP3, LMAN2, ATXN2, VDR, ENAH, NCAN, ADAMTS15, NNAT, BAHCC1, CELF5, COL11A1, TRPM3, ADGRB1, DNAAF6, S100A11, SHANK1, CALN1, ITGA4, RUNDC3A, PPP1CC, OSCAR, NFIX, GNS, BACE2, HSPA9, AXIN2, PUM3, PPM1G, ABCA1, SOX11, CYB5R3, DDX17, RTN2, UBP1, GALNT5, KIF26A, CDC42EP3, CUL4A, BHLHE41, GPR179, C1QL1, DPH6, GRB7, ACSS3, ADGRL3, FLNC, RAD21, PRKAA2, L3HYPDH, ZFYVE27, RIMBP2, PALM2AKAP2, RTP1, PUF60, SLC8A3, GPM6B, RHOB, AP2B1, CDH20, DSP, CBX3, SPATA6, HAPLN3, MESP2, DHCR7, TMCO4, SNX7, PRKD1, SPECC1L, CERCAM, PAWR, TFPI2, KIF13A, ITPR1, PTPN13, SRP72, NSG2, VSIR, PCDH11X, ASB9, NMNAT2, OIT3, PEPD, OPTN, MAPT, KLHDC8A, DAPL1, SPNS3, KBTBD11, CLCN3, GRIP2, TEK, EPHB2, TNFAIP2, PTPRC, ST8SIA3, ATCAY, SORT1, AHNAK, IL5RA, HK3, ADH5, TBCK, NEBL, CEBPD, NOTCH3, PDGFRB, H4C2, PBX1, RAPGEF1, NUCLEOLIN, MGST1, MTSS2, MRC2, ST13, RAD1, SBK1, HEXB, CENPN, PREX2, TAGLN, OLFML1, HNRNPA3, PPP1R16B, MCM4, KIAA0319L, ABI1, COL4A2, CYP26A1, NEDD4L, PGPEP1, ADGRG4, EHD2, PTPRZ1, SMCO4, RHOC, S100A6, SQSTM1, DCLK1, MCFD2, FSTL1, GNB2, NYAP1, ITGB3, PLA2G6, FILIP1, DHCR24, TH, MTX3, HDLBP, KRT7, MUC1, ZFR, RHOBTB3, MXRA5, OPA1, RPSA, CREM, DENND2D, FLNA, SOX4, CERKL, SQLE, NUMA1, FAM168A, ENO1, LRRC55, ITGB1, SERPINE1, TAGLN3, RNF207, CCT7, NRAS, POTEF, PRAP1, BST1, ANKRD33B, TPM1, MYEF2, C1GALT1, CSNK1D, OAZ2, AP1G1, CNN3, AGL, PPP2R1A, IFITM3, TIMP1, MAP3K3, CYTL1, UNC5D, L1CAM, PLD5, NQO1, SCG2, KDR, CTSV, LOX, MGAT4C, C4B, ABL1, HPSE, FA2H, PJA1, TENT5B, NCOR2, MIER1, CLIP2, UBAP2L, MSRB3, RSU1, FAM163A, CHID1, RUNX1T1, MORC4, STMN2, TNFRSF19, RANBP3L, NOTCH2, PLIN1, RPE65, CTSD, DYNLRB2, CCN2, FXR1, DLG4, MAST1, CLSTN2, MIA, FNDC1, PLEKHG4B, GNG2, FAM43A, EZR, C1S, CHL1, HSPA8, SYNCRIP, G6PD, IL33, SYN1, CD74, HBEGF, STARD13, ADD1, RPL7, COL4A5, NOD2, COL5A3, HNRNPDL, ANO1, NRG2, STAG2, CENPV, IGFBPL1, INPP4B, DTNBP1, KALRN, TRPC3, PTOV1, PTPA, ANOS1, RILP, GRINA, CCND1, VPS4A, SV2B, PYGB, CTTN, LDHB, RGN, TLR4, SS18, VEPH1, ANKRD17, FXYD7, STAU1, HLA-A, MEIS2, KIAA1217, AKR1A1, FOXM1, STMN4, MCAT, UBTF, LRATD1, LTBP3, CA12, SPATA4, C1R, CDKL2, FGF2, RPS3, GPRIN1, SLC47A1, IGFBP3, LMNB1, LDAF1, NCALD, SLC39A8, CLTC, BHLHE40, SLC17A8, TNS3, CALM3, ZMYND8, SYNPR, MAP7D1, RGS5, SUN3, ZNF263, DDX5, UCHL1, LIX1, HIPK2, DLX5, DUSP8, WRN, URB1, HEATR5A, PLAT, NME1-NME2, KDM6B, TRIM22, CUL3, ARHGAP33, PRKAG2, KLHDC3, TANC2, RPS17, BLOC1S6, DIO3, IGSF3, CEP126, REG1A, HHEX, PPP1R17, COPS8, PTN, SYNPO, NREP, SYT13, RBBP4, TBXT, SGIP1, MYOT, LRRN2, PIERCE1, PTBP1, EFR3A, CPEB2, GALNT17, TINAGL1, LPP, SNRNP200, FBN2, SCD, CYYR1, PTGR1, RGS3, TCF7L2, ALPK2, PODXL, RACK1, CALB1, ARTN, TMEM121B, CYB561, RAB37, DOCK7, DYRK4, SHLD2, GALNT9, RAB5IF, ARID1B, ZYX, TMEM135, PROM2, PRKAR1A, ATP5PD, EIF3L, CADM4, FBLN1, FBLN2, NLGN1, CAP2, LOXL4, SV2C, VAT1L, CHN1, EXOC1, CFP, GOLIM4, RPL8, HIC2, ITPR2, WDR82, SNRPN, RARG, LCT, MFNG, CPLX2, TXNIP, VEZT, NFKB2, TMEM151B, DCUN1D2, SLITRK2, MTHFD1, RBMS1, PAK3, BAG6, PRKCG, TPM4, LTBP1, LRP2, IL32, MED27, MCRIP2, TSTD1, SCG5, ELAVL2, CRYAB, SLC38A6, NOMO1, TEX11, CCZ1B, DDAH1, CRAT, CHMP5, SRSF4, TTC39C, ADD3, DDOST, HNRNPD, NRXN2, RPL41, CALM1, KTN1, HNRNPC, SPTAN1, CADM2, PCNX4, PLPP7, BABAM1, WWC1, DMAC2, ITGA3, SLC39A7, ABI2, ONECUT2, HK1, MAGI1, SMPD3, CNTN2, DROSHA, PGD, ABCG1, IFITM5, RAMP1, RPS27, GLG1, FZD6, SHOX2, RHOJ, TAC3, MACROH2A1, PTPRE, CDK11A, SET, GLTPD2, EGFL6, CELF3, TLK2, FLNB, PIK3C2A, LEMD1, KIAA1549L, MAP3K10, IPO9, GUCY1A1, EPHX1, TSGA10, CALD1, P3H2, FAXC, HSP90AA1, PTPMT1, STOML2, NACC2, CNN2, GAD1, CEP290, EBF3, OAS1, SINHCAF, GALNT10, NEDD9, NRXN1, CAPRIN1, GSE1, IQSEC3, PHACTR4, SLCO2A1, ARHGEF2, RHOA, UBA1, FOSL2, CANX, PHACTR1, OXR1, NFIB, EEA1, STPG4, BEST3, RPL39L, CEMIP, POSTN, YWHAZ, MEX3A, RAPGEF6, MRPL47, DMBT1, ARL4D, SLC23A3, CCDC88A, PPIB, SERTAD4, EYA2, CLDN1, LMOD1, PTPRS, ANKRD1, ZNF517, SSPN, ZNF428, RPL3, HMGN2, CTNND2, MMADHC, CDK5R1, CELSR3, DDR1, GPI, ALCAM, VPS39, SAMD9L, HIRIP3, GPC5, CAVIN1, JAZF1, BDNF, S100A10, MAN1A1, RAB41, MAPK8IP2, MARVELD1, PDIA3, USP22, ASS1, GNG8, LCTL, ZACN, SMAD3, CAPN9, AHSA1, PAPSS2, SYNDIG1, DENND1B, HSD11B1L, TOP2B, MBNL2, CTNNB1, GAD2, PPA2, BTG1, SLC32A1, AP2M1, UNC79, PML, ARNT2, WSB1, MTMR3, KCNMB4, PAK1, EIF3C, DAPK2, PMP22, HOXB2, DDC, POC1A, ADAM9, PLEKHG7, POLR2E, CALU, RRBP1, FAM13B, COL26A1, GOLGA2, UQCRH, ITIH5, EIF3G, PRR18, NAXE, CAV2, PSMD7, PSMA2, SCUBE1, EIF4G2, SUMO4, PON2, ZNF521, FBXO32, SLC20A1, MYO1B, MYO1C, CLCC1, COPB1, ANXA3, CMC2, GAB1, PAM, TMEM204, MUC12, SERPINA3, IGFBP2, GBP1, NOTCH1, REEP3, DPF1, ITGA2, TUBB, WNK1, FAM162A, ALDH3B1, ACOT4, PLEKHA3, COL23A1, BPTF, OGFRL1, GRHL3, DYNC1H1, SPOCD1, RPL13A, ASTE1, PI15, PDZD11, MAGI2, HELT, IP6K3, BSN, KITLG, SOST, CLU, EMX2, TCP1, COX8C, PLD3, CALR, PTGES3, AMH, ENSA, CBX5, SCARB2, NR2F1, NT5DC2, HMGCR, EXD1, NOP53

Column: cn3c00442_si_007.xlsx-RBFOX1_DEL_DOWN_UP_16p11_2-Overlap_Fogel_et_al_2012_and_Kostic_et_al_2021
Caption: cn3c00442_si_007.xlsx
Genes (24): VGLL3, LGALS3, CHL1, KCTD13, BACE2, BOK, HIRIP3, CRH, SPATA6, RGN, ANGPT1, GAD1, C1QL2, VEPH1, DCLK2, SYNPR, ALDOA, NLGN1, KITLG, LIX1, TCF7L2, SLITRK2, GAD2, ELMOD1
